Source: Rummagene, which extracts columns of genes from supplementary tables. Genes are given as human symbols even where the study used another organism, and not in the table's order.

Genes (7): AMPH, CETP, OPCML, ABCC6, NFIB, ADGRL3, RASAL2
Column: nihms802416.nxml--Gene
Caption: 1 had a broad linkage peak for AIR, with a maximal LOD score of **6**  Variants with LOD score >4 and p-value <0.005.–.RASAL2LPHN3AMPHNFIBOPCML0PDS5B (243392)-KL (81403)ABCC6CETPGAS7 (245974)-MYH13 (34889).-TOM1L1 (33678)

Genes (27): FGFR2, TRAM2, SYCP2L, NAALADL2, NEDD9, TRPV1, LAMA1, EFHC1, RASAL2, HECW1, CIDEB, SRPK2, TCAF1, ADAMTSL1, PTPRN2, ADTRP, GOLGA3, ANKFY1, ALMS1, SVIL, FAM78B, LRRTM4, UBE2G1, IGFBP5, ZSCAN18, KIRREL3, ZZEF1
Column: NIHMS802416-supplement-4.xlsx-Sheet1-Unnamed_5

Genes (250): ITGA1, IL17RA, DLGAP1, PAN3, AMPH, SRBD1, COL14A1, PDSS2, SANBR, NPY1R, SVOP, CCDC102B, CRYL1, ESPNL, RSPH14, FGF1, ANKRD27, SLC39A11, FRMD8, NUP153, PITPNC1, ZDHHC20, C3orf52, MCF2L2, ARHGAP21, FMN1, SHISA9, TXNRD2, PRPF18, FAM163A, NFIB, FRY, WWOX, LRP2, INSR, PCSK5, JAZF1, CDH20, ADGRL3, NEDD9, ATP2B1, CNTN4, TNFRSF10D, SMAD3, TPT1, THEM4, ACBD5, TMEM135, DNAH3, TMEM200A, DPY19L4, MYO3B, CHRM3, MYO15B, SNX29, FHIT, MYO16, NKAIN3, MACROD2, TEP1, PLXDC2, GREB1, SHANK2, LAMA1, SPPL2B, PIGK, SYT17, RAPGEF5, UPK1B, ALMS1, TOR1AIP2, SH3GL2, EYS, RBFOX1, MAB21L1, CFAP61, ZC3H6, PREX2, ALKBH7, PLXNC1, TRPV3, TCAF1, CCDC148, SLC24A1, HHAT, CPNE5, JARID2, GCNT2, SYN3, PCDH15, GAS7, ALPK1, ZNF618, BMERB1, HS3ST3A1, RBM47, ESRRB, ANGPT2, MECOM, NUP93, MPDZ, KIRREL3, GRIA1, TRAM2, HDAC9, CYRIB, ITGB1, BMPR1B, PHLDB2, RNF149, PRKAG2, FRMD4A, PSD3, SORCS2, CNTNAP2, FREM1, KIAA1217, RSU1, SLC45A2, ASIC2, PCNX3, CAMK1D, GLB1, CTNNA2, CCDC63, OPTN, KLHL32, PPL, ASCC3, RASAL2, TGOLN2, PCM1, ADRA1A, PTPRD, GNAZ, MRPL23, DGKG, MAGI1, NME7, EPHB2, LRRC4B, MGLL, SERINC5, GRID2, SHROOM3, CETP, FARP1, CNOT11, FGF12, ATXN1, SH2D1B, PHACTR2, GALNT17, SPMIP2, LYZL4, ST6GALNAC2, PUS10, SYNPR, RASGEF1A, ADAMTSL1, STARD9, SLC25A30, SLC12A8, ST3GAL4, FTO, KIAA1671, TOR1AIP1, ZNF418, ALOXE3, TBXAS1, ADGRL4, MTMR7, LRRC75B, FGL1, FAM81B, CADPS, SSR1, AQP1, CBFA2T3, DDR2, ABHD4, IDO2, SPATA13, TECTA, PTGDR2, ST6GALNAC3, TEX35, DRC1, EEPD1, OPCML, LRP1B, HKDC1, SLC18B1, RGS7, UNC5C, C6orf132, FNDC3B, TMEM65, ABTB3, ABCC6, XIRP2, SGCZ, SLC29A4, CSMD3, AK5, ZNF417, SLC8A3, DSCAM, SSUH2, SPOCK1, TMEM107, AFAP1L1, TINAG, UGT2B4, TACR1, CTTNBP2NL, SUPT3H, FOXP1, PEX13, ZFP1, DNAH2, RBMS3, TUSC3, NKAIN2, ADGRF3, CNTNAP4, SSBP3, DNM3, TMEM131, ADAM12, ADGB, SLC13A5, XYLT1, SELENOI, TXNDC5, PCDH9, CAPN9, CD80, PHYH, NIN, TAFA1, MAPK9, BARX2, FRMD6, TEAD2, HSPA1L, RALGAPA1, SPRED2, TRPC7, LPAR1
Column: NIHMS802416-supplement-5.xlsx-Sheet1-Unnamed_3

Genes (19): RARG, NCKAP1L, WSCD2, KRT72, LIMA1, DAO, RIC8B, CMKLR1, KRT8, DIP2B, CRY1, ALDH1L2, BCDIN3D, ESPL1, SLC4A8, NR4A1, AQP5, CELA1, FAIM2
Column: NIHMS802416-supplement-7.xlsx-Sheet1-Unnamed_6

Paper: PMC5266668
